Source: Rummagene, which extracts columns of genes from supplementary tables. Genes are given as human symbols even where the study used another organism, and not in the table's order.

Genes (50): MTTP, APOC2, PNPLA3, PNPLA2, APOA5, CD36, PLSCR1, ATP8B1, CES1, PPT1, APOA4, PNPLA4, LPL, DGAT1, CEL, MGLL, LYPLA1, LIPA, LIPF, CPT2, P4HB, ACOX1, MOGAT1, CPT1A, PNLIPRP1, APOC3, MOGAT3, APOA1, DGAT2, PPT2, APOE, LPCAT1, PNLIPRP2, PNLIPRP3, PNLIP, LIPG, MOGAT2, PLA2G6, HADHB, CETP, GPAT3, PLIN4, LIPE, APOB, ZDHHC5, CPT1B, MPP1, SLC27A1, LIPC, PLB1
Column: 12967_2025_7253_MOESM4_ESM.xlsx-Table_S2-Supplementary_Table_2_Palmitoylation-Related_Genes_in_This_Study

Paper: PMC12581582
